Paper: PMC6208583
Source: Rummagene, which extracts columns of genes from supplementary tables. Genes are given as human symbols even where the study used another organism, and not in the table's order.

Column: 11154_2018_Article_9448.nxml--Deficient_enzyme
Caption: to the cytoplasm via CACT and out of the cell into the blood (Fig. **1**)  Acylcarnitine characteristics for lcFAODsOCTN2CPT1ACACTCPT2VLCADMTP/LCHAD
Genes (5): SLC25A20, CPT2, SLC22A5, ACADVL, CPT1A
